Paper: PMC4933465
Gene lists read by software from the paper's tables and supplementary files (Rummagene). Names were converted to human gene symbols, whatever the organism studied; row order is not kept.

Column: zbc12627.nxml--Chemokine
Caption: interaction model. Interestingly, the SPR data revealed that Link_TSG6 binds to 10 different chemokines (**Table 1**)  Surface plasmon resonance analysis of chemokine and mutant affinities for a Link_TSG6-coated surfaceRates of association (ka) and rates of dissociation (kd) were used to calculate overall affinity (KD = kd/ka) values for chemokine binding to immobilized Link_TSG6. The quality of the fit to a 1:1 Langmuir model is given by χ2, and the Rmax (response units (RU)) values were calculated by application of this model, where χ2 <10 or χ2 <10% of Rmax is indicative of a good fit. Data are representative of two independent experimentsCXCL4CXCL8aCXCL11CXCL12K24S/H25S/K27SCCL2R18A/K19ACCL5aR44A/K45A/R47ACCL7K18A/K19A/K22ACCL19CCL21ΔCTCCL27K25A
Genes (11): CCL19, CCL7, CCL5, CCL2, CXCL8, CXCL11, CCL27, CCL21, KRT25, CXCL12, PF4
